Gene lists read by software from the paper's tables and supplementary files (Rummagene). Names were converted to human gene symbols, whatever the organism studied; row order is not kept.

Genes (50): CKAP2, FAM169A, CDKN2C, MCM3, CCNE2, AXIN2, RUMY1, DTNA, DTL, TCF19, TRIM16, SP5, CDCA3, RRM2, UBAP2L, FLVCR1, MAD2L1, LCN2, ASAP2, TPX2, PAGE4, GBA1, CDK1, TOX3, AURKA, TOP2A, NRCAM, LEF1, GPC3, SFN, CDKN3, TBC1D16, NUSAP1, FABP5, PHYHIPL, CCNA2, PTTG1, PRIM1, STMN1, PCLAF, ILDR2, ZWINT, HELLS, ENAH, SPON2, CAP2, FIGNL1, GOLM1, SRXN1, GABBR1
Column: 12672_2024_922_MOESM4_ESM.xlsx-UP-Unnamed_1

Genes (11): SLCO4C1, FAM149A, ERBB4, ACADSB, SULT1E1, BCHE, GLYATL1, PRG4, TDO2, IYD, CYP2C9
Column: 12672_2024_922_MOESM4_ESM.xlsx-DN-Unnamed_1

Paper: PMC10914659
